Gene lists read by software from the paper's tables and supplementary files (Rummagene). Names were converted to human gene symbols, whatever the organism studied; row order is not kept.

Genes (48): ETV3 MITF ELK1 NFYC TBX2 EOMES TBX21 BHLHE40 MLXIPL HOXD11 MGA ELK4 TBR1 IRF5 NFATC1 CREM ELK3 EGR1 TFEB TFEC NFYB TBX20 SP9 IRF8 HOXB9 KLF16 TBX18 TCF7 TBX5 TBX6 TBX4 TBX3 EGR2 SP4 SP2 HINFP TBX1 NFYA ARNT2 RUNX1 EGR3 IRF7 NFATC3 RUNX2 LEF1 IRF4 MAZ TBX15
Column: 41590_2024_1909_MOESM1_ESM.pdf-161-ZNF148

Genes (45): NEUROD2 OLIG1 TFE3 SP8 ETV6 ETS2 NRL LMX1B SOX4 TCF7L2 MAFG KLF3 FEV KLF6 EGR4 RFX2 RUNX3 SMAD3 ETS1 HOXD10 IRF2 TCF7L1 RBPJ GFI1 ERG KLF14 ATF7 IRF9 SOX10 BHLHE41 E2F6 ZBTB7A NFAT5 FLI1 SNAI3 MAFF XBP1 ETV5 HOXC9 ATF3 ERF MLX NFATC2 MEF2B POU5F1
Column: 41590_2024_1909_MOESM1_ESM.pdf-162-NFATC4

Genes (33): SOX12 FOSL2 ZNF528 FOS HES5 BHLHE23 SNAI1 SNAI2 USF1 YY2 RFX1 TP63 INSM1 HES1 CDX2 TCF4 NEUROG1 HOXC10 ZIC5 TBXT POU3F1 HOXC11 POU2F3 CUX2 ATOH7 SMAD5 PRDM1 MYOD1 POU2F2 USF2 DPRX GATA1 PRDM4
Column: 41590_2024_1909_MOESM1_ESM.pdf-163-Atoh1

Genes (22): NEUROG2 MYOG MAFA BACH1 TCF3 JDP2 JUND FOSL1 RFX7 BATF RORA NFE2 BATF3 ATF2 ESR2 HOXA4 JUN MAF NFE2L1 MYF6 CREB1 EBF3
Column: 41590_2024_1909_MOESM1_ESM.pdf-164-TCF12_var_2

Paper: PMC11362008
